Paper: PMC8084176
Source: Rummagene, which extracts columns of genes from supplementary tables. Genes are given as human symbols even where the study used another organism, and not in the table's order.

Column: pone.0249997.s005.xlsx-ToppGene_gene_prioritization-GeneSymbol; pone.0249997.s001.xlsx-top_500_SNPs-SYMBOL; pone.0249997.s001.xlsx-top_500_SNPs-Gene; pone.0249997.s002.xlsx-top_500_SNPs_mapped_genes-Gene_ID; pone.0249997.s002.xlsx-top_500_SNPs_mapped_genes-Gene_Name; and 1 more
Caption: functional analysis results of different features, such as GO term, human phenotype and disease (**S5 Table**)  Full results of ToppGene gene prioritization.(XLSX)  Click here for additional data file
Genes (38): STAU2 DLG2 ADTRP ZEB2 AKT3 ROBO2 FA2H RYR3 FEZ2 KIAA1217 SCGB3A2 SLIT2 GPR6 CATIP SYT1 TNFRSF11A PSD3 SUSD6 TSHZ2 THAP12 GLRX NEDD4 TOX PTPRG ABR CTNNA3 NPAS1 SRGAP1 ESRRG MGST1 MEPE SLC35E3 ABTB3 ZNF32 CATSPERB DOCK1 NAALADL2 CNTN4

Column: pone.0249997.s004.xlsx-GO_Enrichment_MF-geneID
Caption: (MF) and cellular component (CC) with the P value < 0.05 were summarized in **S4 Table**  Results of gene ontology enrichment analysis.(XLSX)  Click here for additional data file
Genes (13): MGST1 SYT1 GLRX TNFRSF11A GPR6 ZEB2 DLG2 SLIT2 NEDD4 PSD3 RYR3 SLC35E3 PTPRG
